Paper: PMC13509146
Gene lists read by software from the paper's tables and supplementary files (Rummagene). Names were converted to human gene symbols, whatever the organism studied; row order is not kept.

Column: v1.xml-Table_3-Gene
Genes (7): AMDHD1, CYP24A1, CYP2R1, GC, NADSYN1, SEC23A, SSTR4
